Source: Rummagene, which extracts columns of genes from supplementary tables. Genes are given as human symbols even where the study used another organism, and not in the table's order.

Genes (1355): TECPR1 TWSG1 PIAS3 SYCE2 MAG RPP25L ARPC1A SLC35B4 PXDC1 PLA2R1 RIC1 LOXL2 IKBKB CNTFR NR2C1 GAS6 ENTPD6 VCAN FBXO28 IQCH MTUS1 LPCAT4 F11 IP6K2 GGH HECTD2 RIN3 INTS4 BAZ2A AAMDC FOXK2 RAP1A PTPA ATP11B CAV2 SLC27A2 HAVCR2 CD7 NECTIN1 GBP6 LAMA3 KASH5 GLI2 HCFC1 BCL11A SLC25A13 GABARAPL1 DDX51 ZDHHC21 UXT PANX1 TRA2A BPY2 LGALS8 KRTAP19-3 PLCD3 TMEM239 MCPH1 FBXO10 RAPGEF1 CTTN GPR45 EHD4 LCORL KCNJ4 TCP11L2 PTPRG NEDD4L RNF213 SLITRK5 CAPRIN1 JAKMIP2 MC5R ZNF404 FIGN MTHFR CLDN19 MN1 ENG RPRD1B ALS2CL HECA AKAP6 PER2 LRFN1 NPBWR2 FBRSL1 NF2 CACNA2D3 GPSM1 PARP10 LRRC4C DMRT1 LRGUK HTR5A PFKP MPLKIP RAB27B MFSD11 RFX6 AHSG C2CD2L SLC44A5 RNF166 DHRS2 COL11A2 KMT2C ZFX DENND4C SMARCA4 WDR26 NIPAL3 PDE1A SMU1 CDC42 UNC13D TNFRSF10B CPAMD8 MOV10 SLC37A2 PDZRN3 ZSCAN21 ISL1 HTRA1 CLEC1B RAD51B ELK1 SMOC2 PYGO2 KAZALD1 ZNF683 NOG LRRN3 IL33R HRH1 SLC38A10 MED29 KRT2 SUGT1 WDR74 CEP162 SIGLEC8 POLM CCDC82 RAPGEF3 ATP5ME POT1 SCARA5 ATF7IP PPP1R15B STYK1 PGBD1 FHOD1 ATAD2 NFE2 ALG9 NDUFA7 MPPED2 RECQL SRPX2 DSTYK NKAIN3 CAMKV TM4SF1 C20orf96 CDK13 MECR TUBGCP3 TRIB3 PHOSPHO2 NOX5 ERI1 CLCC1 PFDN5 CA9 COL11A1 ZNF254 FAM110D ETFDH CCN4 LIPC BMP6 MLXIPL TNFRSF11B SEC23B TTC22 RABGGTB NPRL3 SLC71A2 TGIF1 CCDC80 ZMAT4 CYP2W1 EIF4B TXLNB P2RX3 CBR4 TGM5 RORA SNRPE C7 MAOB FAM110C SNX13 CPSF2 RAB17 CNGB1 CDH19 VRK3 SEC63 PDE6B SYNJ2 SLC25A20 PREPL NSUN5 TUBB3 PGK1 MSI2 ATP5MC2 VPS13D TNFAIP8 SMN1 ULK1 SERPINA4 TUBB2A DDHD1 ZNF438 NTPCR TTBK2 MMP25 REG4 WDR27 EMP1 VPS8 DLX4 ERN1 OTUD1 RARG EFHC1 CCDC40 TMX1 CSAD SPPL3 PDHA1 ZNF276 TNRC6B TMEM140 MYO18B LARP1B AOC3 ZNF264 STK24 LMF1 CD27 CAMK2N1 CORO2A ACOT8 E2F2 REPIN1 NAA25 HEXIM1 ZNF567 GPC4 CCDC87 EVC IFNB1 RPS27A PVR ROBO3 ATXN7L1 RTL9 CCDC157 FDX2 ARHGAP21 MYO7A F7 AGPAT4 SEMA6A TEAD3 PRELP PLPPR3 NANP SCRG1 TLX3 YPEL4 UQCRB PABIR1 INVS VCF2 CARMIL1 FOXRED2 TRAF4 PYM1 ERP27 GPR39 AIMP2 DHRS12 ARHGAP32 ANKRD13C ZDHHC22 TZMP1 SKIL PKP1 TFDP1 NFIA GCLM CYP3A5 KRT76 MTMR7 ZFTRAF1 NSG1 CLCA1 NME4 PDCL2 ZMIZ1 PTPMT1 RADIL NOL3 ARHGAP6 NAA15 GMIP DOCK5 PPP2R2C TBX6 PARVB ATM BAIAP2 SMCP BCAT2 AKAP12 DMAC1 NDUFA11 DYRK1A GLYR1 HNF1A DLG2 ORMDL3 SLC36A4 ALPI GIN1 ACSL3 MRC2 ESRRG EPHB2 ATP23 STOM BMP8B POLR1D ZNF503 ZNF281 KIF5B SEMG1 SPATA7 ZNF883 OVOL1 ATG7 PDLIM4 FSD1 POU3F4 MEX3C FGF14 NOL4 IL2RA PPM1H RPP14 FOXG1 TSHZ3 PPP2CB AKAP17A PTCHD4 TIMM17B OXCT2 PLK3 RPS15 ANXA7 KALRN BPNT2 PRODH2 ABHD17C OR3A2 FZD1 CTIF DYNC2H1 DNAJC15 ITGB1 BCAN ZNF780B DPY19L1 FCRL5 HPS4 ARHGEF12 DLG3 PTGS1 RETN SERGEF GADD45A CFAP91 NDUFA10 CEP128 FAM167A UNC45A MDFIC LRRC2 TIA1 GAA NPVF ADAM22 CPEB4 FLT1 SLC25A40 GLRX3 PLCH1 TNS1 PRB4 RCC1L TJP2 PLXNB2 KRT31 TMEM139 MAPT SEC23A APC PIERCE2 ABCB6 HCAR1 USP31 ODAD4 TSPAN16 GFPT1 GDPD2 GTPBP1 PDE4D SPRY1 FXYD2 CD6 ZNF585A TRIM7 CASS4 ZNF551 GAL3ST2 PYHIN1 YWHAQ GXYLT2 PEX13 RHBDL3 PSMF1 CACNA2D1 FBXO4 SLC25A24 DIS3L MAP7D1 GPBP1L1 CLASP2 GPR50 RAD18 NRXN3 SMIM13 EIF1AX PRPF40A GLMP SLC35D3 HELB SPEF1 TCHH IBA57 SETX ICOSLG CFAP221 ISCA1 GOLGA4 ACTR3 CFAP206 IL1RN DKK3 KHSRP CTNS ADAM23 ROCK1 EFHD1 CC2D1A CBX2 HOXA13 PRDX6 SMAD5 UBA6 KRT40 RPS29 PCDHGA4 HMGA2 POLD2 AJAP1 SGCZ USP36 SON AKR1E2 MPHOSPH9 PDLIM7 FAM162B LPP HAX1 KLC3 CCSAP NAP1L5 CHRNA4 TAF6L TMEM156 SRSF3 LHX6 RAB23 DLL4 ZBTB38 TMPRSS5 IFRD1 RIMOC1 OR1A1 ZNF335 DCN LTB4R2 TRIM10 COG7 GOPC ENTREP1 FGGY ARFGEF1 CALB2 TNPO1 PPARA TBCE CSNK1A1 ATP5MG APBB2 DBNDD1 WDR64 ACTA2 NMT2 ATG13 ZNF532 B3GALT5 EMD SLC25A14 ATP2B4 CELA2B PHIP TTC33 B3GALT6 SPAG11A FAM43A GPA33 SERAC1 ZNF677 STIL GRIN2A MRPL35 LUC7L2 SPG11 CASK USP35 KDM4D NGFR CDC45 TNK2 SLC16A10 DYNLRB2 SLC44A1 TRIO CEP104 RBCK1 WDR3 PGM5 LILRA4 TEX11 SLC29A3 PDE10A ONECUT2 SMPD3 SOS1 INPP5D JHY DIP2A EPS15L1 MYH7B ITGB3BP CIITA ATP11A HAND1 TRIP12 GALC NFXL1 MSTN PAPLN CNKSR3 SPMIP2 KIRREL1 ZBED3 ITGBL1 QRFPR RHOJ MRPL52 ABHD6 NRF1 ERMP1 IHO1 MRPL41 ZNF3 LRRFIP1 FPR3 CCN2 GDA CUZD1 PALM TM4SF18 ELF3 PDZK1IP1 RALGAPB ATXN1 RNF144B STOML1 ICAM5 DSTN CTXN3 UTP20 KRT72 KIF19 RAB35 MYL7 ABCD1 RAB27A KIF22 TATDN2 GCM1 FLVCR2 MEX3D BCOR TMEM267 ANK2 EDC3 SGSM2 ACCS DNAJB9 TCF19 EIF5A GDPD1 CIDEC WAPL DIXDC1 CDSN TMED2 KLC1 TRIM41 DNAAF1 P2RY14 SHOC1 TMEM200A DDX3Y RBIS CCDC32 APOA4 NOP16 LGALS2 UBQLN1 VNN1 NMU PEX26 PPHLN1 JAKMIP3 ITPR1 IRF8 LIN52 COG5 NPAS1 PPFIBP1 CYP1B1 NR5A2 IFT80 PLIN2 LMNA NOPCHAP1 SH3BP2 CREB3L4 PHTF1 NXPE1 PFDN4 CFLAR STRIP1 GALK2 ALOX5 EIF3M CLPB HADH GJD2 KIF3B KCNMB3 ERICH6 C3orf49 TNRC18 SLC25A27 SYT11 ESR1 SPEF2 KLHDC7A GPR34 DCAF16 HDDC2 SPIDR ITGA8 CRAMP1 BTN2A1 SLC16A9 SLC12A4 ZDHHC8 RCOR1 C21orf58 CYP4V2 CDS2 LRIF1 CALN1 ITGB2 GPR87 RPL24 LSM3 CRHR1 CTNNB1 CR1 ASB4 RPP30 ZSCAN23 COL6A1 MAGEB2 PCGF2 GMFG PHYH DAB1 METTL13 MYO1E PRUNE1 C3orf52 TAPT1 TRIM14 NEXMIF ITPK1 SPATA32 MPO PIGL EDDM3A MSH6 F8 HEPH TMEM43 RSBN1 NUCKS1 RPL3L TNFRSF21 ARHGAP26 CRYBB1 ATXN10 CRYBG2 ABCG1 PCSK7 BPIFB2 MECP2 DPYSL4 CALHM2 PRMT1 MARVELD2 MC4R CDKL1 FBXL16 SPECC1 ZNF780A ANKRD10 YBEY NKX3-1 RPL36 NEUROD2 DNAJA4 HOXB7 FGFR4 PPIP5K1 TMCC1 PYROXD2 FBXL8 FXYD3 FAU FOS S100A7A DENND5B CYBRD1 BIVM KLF16 TTLL7 ITGAD UBC PTK2B ARID1B RUNX1T1 COL1A2 MCMBP MYLIP SYN2 EEIG1 GRK5 IGF2R SIGMAR1 WTAP ASZ1 ZFR2 KHDC1L CRKL NXPE4 CHMP4C ARIH2 DCTN4 PBLD MAP1LC3A GPM6B KLF8 GULP1 VPS13B CCND3 RFX3 ROBO2 ZBTB16 TMEM174 TSPAN2 FCAMR RAB18 TSPAN13 IL21 MAN1B1 GON4L PPA1 MYL4 CNOT9 WARS2 GPATCH2L HOXA4 FBXW11 MAX TFCP2 NUDT17 VAC14 ST8SIA4 PNOC KLHL14 GK2 CASP6 TSNAXIP1 ZBTB20 COQ5 PTPN2 SPATA6 SMAD6 GJB3 UBR2 TUBA1C HDAC11 MYO15B LSAMP PCDHB13 RSPRY1 ANKRD40 TSGA10IP SCN9A PCF11 USP43 MASP1 TBX2 CD9 TBC1D2B CATSPERE PODXL TMED5 BAP1 KIR2DL4 FOLR1 ATP6AP2 CXCL17 TMEM141 KRIT1 NHP2 SEMA3D NEO1 PTPN11 ADGRA3 DNAH1 RGP1 CRELD2 GUCY1A1 UTY THBS1 SLC35C1 NYNRIN GPR82 OPA1 PALMD SLC38A9 LMO4 ADAMTS17 SMPDL3B API5 MAN1A1 RSU1 INO80D MYCL NR2F2 MT-ND2 DENND1B CCDC198 USB1 PRKCSH SCYL2 OLFM4 IRF6 GDAP2 TEPSIN RCC1 TAAR8 NPNT NSD2 ERBB4 CRIPT COXFA4L3 TLX2 LPIN2 RFX4 DCAF10 TBC1D8B ZNF616 ZDHHC20 THSD4 TMEM128 ME1 CELSR3 SNX24 AGMAT APOC3 DNAJC7 RRBP1 GFM1 ERICH1 PERP SAE1 TAP2 SVIL PGPEP1 RUNDC3B RAD21L1 RP9 LIMD1 TMEM161B IL22RA2 RPL35 NDUFB2 ENTPD2 ZNF117 EPX LSM7 CLSTN2 NEBL DEFB119 CD5 SAMSN1 PABPC1 MARK3 PLXNB3 KCNJ11 EHF TRIM27 ZNF709 RPS6KC1 INTS1 CITED2 VAMP2 PDIA6 TRNAU1AP ARHGAP1 PRKCQ ACTG2 TULP4 PACRG MRPL14 FEN1 MLIP SNX7 SMC4 GPLD1 RAB21 PPARGC1B PHPT1 TLE3 PIP4K2B ZNF821 RASSF3 ATP5PO CAPN9 RRP12 OR2W1 TMEM273 TBC1D20 NKRF NCAPG NBAS OR2B2 BPTF SUN5 DNASE1L3 KCNIP3 H2AC15 TGS1 IFT74 CLPTM1L TMED4 FAM162A RNF115 TTC39A TM4SF5 DLD ALOX15B MSANTD3 CAPN8 ARHGDIG TMEM256 COX6B1 THBS4 LAG3 TIMM10 DHX38 CDCA3 PDK3 MRPS16 SULF1 FHL2 RBMXL1 POLR3E STX11 ADH1B CDCP1 MAP3K7 SHANK3 MLANA RNF130 INSR MOSPD1 H4C13 STXBP5 KLF9 ID3 MEIS1 APOB TM9SF3 HLF C16orf95 ZNF852 DMD VCP SYNJ1 MAST4 PAK1 CXXC5 PRDM1 CDC25C MIER3 TSC22D1 FNBP4 SNU13 KLHL5 GH1 JOSD1 ZCCHC4 BUB1 VAMP4 KRT73 GSS HMGXB4 C1orf54 PCDHGB7 SLC4A4 LACTB BRIP1 KHK SYNRG CAPN3 ATF7 FAM53B TMEM116 MAMLD1 NPAT CAPN13 NBEAL2 GRM5 VSTM2A ZSWIM8 SERPINF1 AP1G1 VWA8 HYI CDC42EP3 SLC2A12 SPTSSB COG3 ZNF71 GHSR SPTLC3 NFIB AGER SELENOH PTPN13 MOCS1 CCDC122 ENO2 PARD3B HOXB13 BCL2L2 GPR55 SLC5A8 FOLR3 WDR48 DAGLB AP3B1 EIF2AK4 ENPP4 USP48 SLC17A6 TREML4 ANKRD44 LIN7B MEPE GPD1 UGT2B15 OPTN TFCP2L1 CADM3 FARP1 CRYZL1 CKAP2 TCEANC BEND7 SYTL4 PXT1 DHODH GFRA1 TCF4 SURF4 ITLN1 NR6A1 YTHDC2 COL18A1 LTBP1 CALD1 GHDC RDH8 SEL1L TG VWA3A VPS37A SLC2A3 CFAP54 PKP4 CXCL5 FKBP1B SERINC2 NEK4 RPL38 AGBL5 PGRMC1 IFNA10 ERAP2 SRGAP1 KIF1A SEC24C HMGCR EIF1 DKK2 SIX5 HMGXB3 SOFU1 JPH3 NSA2 MACF1 CLCA4 ANXA1 IL17RB FOXD1 PTPRS MTR FRMD8 CKAP5 PRR5L SLIRP PHACTR1 NDUFA3 USP24 FN1 SYNE1 CHEK1 TXNIP G6PC2 ZNF493 NCOR1 SYNE2 EDNRA DIS3L2 PRTG RGS11 ZFP90 HLA-DQB1 ABCC2 ZNF93 LRRFIP2 PSMG4 SELENON DHX35 TCL1B TMTC1 ADAM12 WWTR1 LRRC43 COX7C SKAP2 SFTPC COPB1 ANTXR2 HELZ2 TFRC C5orf22 DENR CACUL1 XDH CEBPD ADAMTSL4 KDSR CAV1 PDZD9 CCNG2 SPAG1 TEKT2 ARL14EP TSN HNRNPM CPED1 DLX1 DZIP1 MIS18BP1 FAAP20 PLXNA2 REEP3 GOLM2 APOF ABCA2 CSRNP3 TANC1 ATP1B3 RPAP2 TLE1 RNASE4 MTFR1 HLA-DOA COPG2 TMOD2 MMP24OS FCHSD1 HVCN1 PRDM9 SCARF2 LY6K FOXP1 CTU2 NAP1L4 CYP2C8 SGCB EPPK1 ANOS1 PON2 TNFSF11 GIMAP1 DLX2 ERCC2 MEGF8 JADE1 GLYCTK LYNX1 SUDS3 FBLN2 IL24 SPIRE1 UBE4B GRAPL BNC2 GCLC ZNF467 PPP1R3B ZNF784 FCHO2 CFHR3 GALM B4GALT5 ZNF99 CHML JOSD2 PLAG1 DNAJC18 PACS2 ADAT1 MAP2K4 THEMIS EIF4E2 SLC2A5 CARD11 CARD14 HACL2 RABGAP1 CDH15 ANTXR1 PEX5 COMMD4 GM2A CDC42EP4 ITGB5 PPP2R5C TOX3 PHF21A STX8 SLC29A2 KRTAP4-9 DXO OGDH SLC7A11 PCDH9 JAKMIP1 MEAK7 OR5J2 NBPF3 NFATC1 TNFSF4 OR2L2 GPR176 RAI1 STARD5 VASH1 FBXO39 CD59 TBC1D22B AKAP19 PPP1R13L MT-ATP6 SLC16A1 MTMR2 MAP3K6 ECPAS GOLIM4 RPS24 KLHL3 TMBIM4 SACM1L REDIC1
Column: DataSheet5.csv--genes_Gene_Symbol

Paper: PMC12127151 (part 2 of 2)
